Paper: PMC13752259 (part 7 of 8)
Gene lists read by software from the paper's tables and supplementary files (Rummagene). Names were converted to human gene symbols, whatever the organism studied; row order is not kept.

Column: 41467_2026_75751_MOESM4_ESM.xlsx-RG-G2M-Gene
Genes (1387): ABAT, ABCC4, ABHD6, ABR, ABRACL, ABTB2, ACAA2, ACACA, ACKR3, ACLY, ACOT9, ACOX1, ACSF2, ACTR1B, ACVR1, ACYP2, ADA2, ADAM9, ADAMTS12, ADAMTS17, ADD2, ADD3, ADGRB2, ADGRL1, ADGRL3, ADGRV1, ADNP2, ADRB2, AEBP1, AFAP1, AFF2, AFF3, AGAP2, AGO1, AGO3, AGPAT2, AGPAT4, AHNAK, AIF1L, AK4, AK5, AK9, AKAP12, AKIRIN2, AKNA, AKT1, ALCAM, ALDH7A1, ALG8, AMACR, AMMECR1, AMN1, ANAPC13, ANGPTL1, ANK3, ANKLE2, ANKRD11, ANKRD12, ANKRD13D, ANKRD46, ANKRD50, ANKRD6, ANOS1, ANP32A, ANXA6, AP1S2, APC, APOE, APPBP2, AQP4, ARAP2, ARAP3, ARC, ARGLU1, ARHGAP18, ARHGAP21, ARHGAP31, ARHGAP32, ARHGEF2, ARHGEF26, ARHGEF28, ARID5B, ARK2C, ARL2, ARL4D, ARL6IP5, ARMCX1, ARNT2, ARRB1, ASAP2, ASB1, ASPH, ASXL3, ATAD2, ATF4, ATF5, ATF7IP, ATG4B, ATN1, ATOH8, ATP10B, ATP11A, ATP13A4, ATP1B1, ATP2B2, ATP5F1E, ATP5PF, ATP6AP1, ATP6V1B2, ATRX, ATXN7, AURKB, AUTS2, B3GALT1, B3GALT2, B3GAT1, B3GAT2, BACH2, BAHCC1, BASP1, BAZ2B, BCAN, BCAS4, BCAT1, BCHE, BCL11A, BCL11B, BCL7A, BCL7B, BCL9L, BDP1, BEND3, BEND4, BEST3, BEX3, BEX4, BICD1, BLACAT1, BMAL2, BMI1, BMP2K, BMP7, BMPR1A, BMPR2, BOC, BRF1, BRI3, BRINP3, BRSK1, BST2, BTG1, BTG3, C11orf87, C11orf96, C12orf75, C15orf61, C1QL1, C1orf226, C2orf68, C6orf118, C9orf40, CA12, CA14, CA2, CACHD1, CACNA1H, CACNA2D1, CALCOCO2, CALM1, CAMK1D, CAMKV, CAPG, CAPN1, CARHSP1, CARMIL1, CCDC175, CCDC181, CCDC71L, CCDC80, CCDC88A, CCDC88C, CCN1, CCND2, CCNG1, CCNH, CCSER1, CD151, CD24, CD47, CD82, CD99, CDC14A, CDC34, CDC42EP1, CDC42EP3, CDCA5, CDCA7L, CDH11, CDH12, CDH23, CDH4, CDH8, CDIN1, CDIP1, CDK18, CDK2AP2, CDK5R1, CDK5RAP3, CDK6, CDON, CDRT4, CDS2, CDT1, CEBPB, CEBPG, CELF3, CELF5, CENPV, CEP128, CFAP210, CFLAR, CHAC1, CHCHD2, CHD2, CHD3, CHD9, CHIC2, CHKA, CHL1, CHPT1, CHST10, CISD1, CKB, CKLF, CLCN3, CLDN10, CLGN, CLK1, CLMP, CLVS2, CNGA3, CNIH2, CNKSR3, CNN2, CNOT12, CNR1, CNTFR, CNTLN, CNTN1, CNTN3, COBL, COL11A1, COL18A1, COL1A1, COL1A2, COL26A1, COL27A1, COL4A1, COL4A5, COL4A6, COL5A1, COL5A2, COL6A2, COL9A3, COMMD3, COPA, COPS7B, COQ10A, COQ8B, CORO1B, CORO2B, COX17, COX20, COX7A2, CPEB4, CPNE1, CPNE3, CRB2, CREB5, CREM, CRHR2, CRIM1, CRIP2, CRIPT, CSKMT, CSRNP3, CSRP2, CST3, CTDSP2, CTIF, CTNNA2, CTSB, CUL1, CUL7, CUX2, CXCR4, CXXC4, CYRIA, CYYR1, DAAM2, DAB1, DACH1, DACT1, DAPK1, DBNDD1, DCBLD2, DCUN1D3, DCUN1D5, DCX, DDAH1, DDAH2, DDX6, DENND11, DENND1A, DENND2A, DENND5B, DEPDC1B, DHRS12, DHRS3, DHRSX, DHTKD1, DHX40, DIO2, DIPK1B, DIRAS1, DIXDC1, DKK3, DLD, DLG3, DLX1, DLX2, DLX5, DLX6, DMRT3, DMRTA2, DMTF1, DNAAF3, DNAJA4, DNAJB5, DNAJC1, DNAJC5, DNM1, DNM2, DOK5, DOK6, DOT1L, DPP6, DPP7, DPYSL4, DPYSL5, DRAM2, DRAXIN, DRC4, DSEL, DST, DSTN, DTD1, DTNA, DUSP16, DUSP8, DYRK2, E2F2, E2F3, EBF4, EEF1A2, EEF2K, EFEMP2, EFNB1, EFNB2, EFR3A, EFR3B, EFS, EGFR, EGLN3, EGR1, EGR3, EIF4EBP1, EIF4G2, ELAPOR2, ELAVL3, ELMO1, ELP4, EMID1, EMILIN3, EML1, EMP3, EMX1, EMX2, ENC1, ENO1, ENO2, ENOX1, EOMES, EPB41L3, EPB41L4A, EPHA2, EPHA3, EPHA4, EPHA5, EPHA6, EPHA7, EPHB2, EPHB4, EPS8, ESD, ETNK2, ETV1, ETV5, EVA1C, EXD2, EXT1, EXTL3, EZR, FABP7, FAM117B, FAM131B, FAM171B, FAM174C, FAM181B, FAM20C, FAM219A, FAM50A, FAM89B, FANCG, FASN, FAT3, FAT4, FAXDC2, FBN2, FEZF1, FEZF2, FGD3, FGD4, FGFR2, FGFR3, FGFRL1, FHL3, FHOD3, FILIP1, FKBP8, FKBP9, FLNC, FLOT1, FLRT2, FMN2, FMNL2, FMO5, FN3K, FNDC4, FOSB, FOSL2, FOXG1, FOXN2, FOXN4, FOXO1, FOXO3, FOXP1, FOXP4, FREM2, FRMD4A, FRMD5, FRMD6, FRMPD3, FRZB, FSCN1, FSD1, FSD1L, FSTL1, FUT8, FZD2, FZD3, FZD7, FZD8, GAB2, GABRB1, GABRB2, GAD2, GADD45A, GADD45B, GADD45G, GAL3ST4, GALNT11, GALNT13, GALNT16, GAREM2, GAS1, GAS6, GATAD2B, GATM, GGA2, GGH, GJA1, GJC1, GLCE, GLE1, GLI3, GLIS3, GLUL, GNAI1, GNAI2, GNB1, GNG11, GNG12, GNPDA1, GPATCH8, GPC2, GPC4, GPC6, GPM6A, GPR156, GPR161, GPR180, GPSM1, GPX3, GPX4, GRAMD4, GRHL1, GRIP2, GRK2, GRM3, GSE1, GSTA4, GSTO1, GSTP1, GSX2, GULP1, H1-0, H1-1, H1-3, HAPLN1, HDAC9, HEBP2, HECA, HECW1, HEG1, HELZ2, HERPUD1, HES1, HES6, HEXIM1, HEY1, HGF, HIRIP3, HK1, HMG20B, HMGA2, HMGCS1, HMGN3, HMMR, HPS4, HSPA1A, HSPA2, HSPB1, HSPB6, HTR2A, HTRA1, HYDIN, ID1, ID2, ID3, ID4, IDS, IER5L, IFI16, IFNGR2, IFRD1, IFT57, IGF2BP2, IGF2BP3, IGFBP2, IGFBP5, IGFBPL1, IGLON5, IGSF11, IGSF8, IGSF9, IGSF9B, IL13RA2, ILDR2, INA, INF2, INSM1, INTS6, IP6K2, IPMK, IPO5, IRAK1, IRAK1BP1, IRF2BPL, ISLR2, ISYNA1, ITGA2, ITGA6, ITGA7, ITGB1BP1, ITGB5, ITPR2, IVD, IVNS1ABP, JAG1, JPH1, JUND, JUP, KALRN, KANK4, KANSL3, KAZN, KCNH8, KCNIP2, KCNJ10, KCNJ4, KCNN1, KCNQ3, KCTD12, KCTD13, KCTD15, KCTD6, KDM5B, KEAP1, KHDRBS3, KIAA1217, KIF16B, KIF1A, KIF26B, KIF3C, KIF5C, KLC1, KLF10, KLF3, KLHDC8A, KLHL15, KLHL21, KLHL4, L1CAM, L3HYPDH, LAMA1, LAMA3, LAMB2, LAPTM4A, LBH, LCOR, LDAF1, LDB1, LDB2, LDLRAD4, LEMD1, LFNG, LGALS3BP, LGALSL, LGR4, LHFPL6, LHX2, LIMA1, LIMCH1, LIN9, LINGO1, LIPG, LITAF, LIX1, LMO1, LMO2, LMO3, LMTK3, LONRF1, LOX, LOXL1, LPCAT1, LPCAT4, LRCH4, LRIG3, LRP4, LRP5, LRP6, LRP8, LRRC37B, LRRC3B, LRRC41, LRRC4B, LRRC7, LRRC75B, LRRN1, LRRN3, LRRTM4, LSM4, LSS, LTBP4, LY6H, MAFB, MAGEF1, MAGEH1, MAGI1, MAGI2, MALT1, MAML2, MAMSTR, MANSC1, MAP1A, MAP1B, MAP1LC3A, MAP3K20, MAPK12, MAPK3, MAPK4, MAPK8IP1, MAPKAP1, MAPT, MARCKSL1, MAST4, MAT2A, MAT2B, MATCAP1, MB21D2, MCC, MDC1, MDFI, MDM4, MED12L, MEGF10, MEIS2, MEST, METRN, METRNL, MEX3A, MEX3C, MFAP2, MFN2, MGAT3, MGAT5B, MGST1, MGST3, MIB1, MID1, MID1IP1, MIER3, MINDY2, MINK1, MLLT10, MLLT11, MLLT3, MMS22L, MOB3B, MORF4L1, MOXD1, MPPED1, MPPED2, MPV17, MRC2, MSI1, MSRA, MSTN, MT2A, MT3, MTA2, MTARC2, MTHFD2, MTSS1, MTUS1, MXRA8, MYADM, MYO10, MYO1E, MYO6, MYT1, NAA38, NAB2, NAP1L3, NAPEPLD, NAV1, NAV2, NAV3, NCAN, NCK1, NCKAP1, NCKAP5, NCOA3, NDRG3, NDUFA7, NECAB3, NECTIN2, NEDD4L, NEDD9, NEK6, NES, NET1, NEUROD2, NEUROD4, NEUROD6, NEUROG1, NEUROG2, NF2, NFASC, NFAT5, NFE2L2, NFIA, NFIB, NFIC, NFIX, NGRN, NHERF1, NHSL3, NIN, NINL, NIPSNAP1, NKAIN1, NKAIN3, NKAIN4, NKTR, NLGN1, NME3, NME4, NNAT, NNT, NOL4L, NONO, NOTCH1, NOTCH2, NOTCH3, NPDC1, NPY, NR1D2, NR2C2, NR2E1, NR2F1, NR2F2, NR2F6, NR3C1, NR4A2, NRBP2, NRCAM, NREP, NRG1, NRIP1, NRN1, NRP1, NRXN1, NRXN3, NSG1, NSMF, NSUN7, NT5C2, NTN4, NTNG2, NTPCR, NTRK2, NTRK3, NUAK1, NUB1, NUBPL, NUFIP2, NXF1, NXPH3, OBSCN, OLFM2, OLIG2, OPHN1, ORC6, OSBP, OSBPL6, P2RX7, PAG1, PAGR1, PAK1, PALM, PATJ, PAWR, PAX6, PAXIP1, PBX1, PBX3, PC, PCBP1, PCBP4, PCCA, PCDH10, PCDH11X, PCDH17, PCDH19, PCDH9, PCDHB16, PCDHB5, PCGF3, PCLAF, PCM1, PCNX4, PCSK6, PDCD4, PDE3A, PDE4D, PDE7A, PDGFC, PDGFD, PDGFRA, PDHA1, PDLIM7, PDXK, PDZRN3, PEAK1, PELI2, PENK, PFKFB3, PFKM, PFKP, PFN2, PGM1, PGPEP1, PHC2, PHF14, PHF19, PHF20, PHGDH, PHIP, PHLDA1, PHLDB2, PHLPP1, PIANP, PICALM, PIK3C2B, PIK3R1, PITPNC1, PKD1, PKD2, PKDCC, PKIA, PKM, PKMYT1, PLAAT1, PLAG1, PLAGL1, PLAT, PLCB1, PLCG1, PLCH1, PLCL2, PLD2, PLEKHA8, PLEKHG1, PLEKHG2, PLIN3, PLP1, PLPPR1, PLXDC2, PLXNA1, PLXNA2, PLXNA4, PMEPA1, PML, PMP2, PMP22, POLG, PON2, POU3F2, POU3F3, POU3F4, POU6F1, PPA1, PPP1CB, PPP1R15B, PPP1R17, PPP1R18, PPP1R3C, PPP1R9B, PPP2R2B, PPP3CB, PRDM16, PRELID3A, PREX1, PREX2, PRICKLE1, PRKACA, PRKAR2B, PRKD1, PROM1, PROX1, PRR11, PRRT2, PRSS23, PRTFDC1, PRUNE2, PRXL2A, PSAT1, PSMD13, PSMG4, PTAR1, PTCH1, PTGFRN, PTGR1, PTGR3, PTK7, PTN, PTPRG, PTPRK, PTPRM, PTPRN2, PXDN, PXK, PXYLP1, R3HDM2, RAB11FIP2, RAB13, RAB31, RAB3D, RAB3GAP2, RAB3IP, RAB6A, RAB6B, RABL6, RAI14, RALGAPA2, RANGRF, RAPH1, RASD1, RASGRP1, RASGRP2, RASL11B, RASSF1, RASSF2, RBFOX2, RBM7, RBPJ, RCC1, RCCD1, RCOR2, RCOR3, REC8, RECQL4, REEP1, REEP3, RERE, RETREG1, REXO2, RFFL, RFXANK, RHOB, RHOQ, RIC3, RIMKLA, RIPOR2, RIT1, RMDN1, RND1, RND3, RNF112, RNF122, RNF157, RNF182, RNF187, RNF208, RNF44, ROBO1, ROBO2, ROR1, RSU1, RTL10, RTN1, RUNX1T1, RXRA, S100A6, S1PR1, S1PR3, SALL1, SAMD4A, SAT1, SATB1, SATB2, SAXO6, SCARA3, SCD, SCGN, SCN3A, SCRN1, SCUBE1, SDC2, SDK1, SEC11C, SEC31A, SEL1L3, SEMA3A, SEMA3E, SEMA3F, SEMA6B, SEMA7A, SENP6, SEPTIN11, SEPTIN3, SEPTIN5, SEPTIN9, SERINC2, SERINC5, SERTAD1, SETBP1, SETD5, SEZ6, SEZ6L, SFRP1, SFRP2, SFXN1, SFXN5, SH3BGRL3, SH3RF3, SHANK2, SHC3, SHF, SHISA2, SHISA5, SHMT2, SHROOM3, SKIDA1, SKIL, SLA, SLC16A3, SLC1A2, SLC1A3, SLC22A23, SLC25A36, SLC35F1, SLC38A1, SLC38A2, SLC3A2, SLC4A4, SLC4A7, SLC75A1, SLC7A11, SLC8A1, SLCO1C1, SLCO3A1, SLCO5A1, SLIT1, SLITRK1, SLITRK3, SMAD9, SMARCA2, SMC5, SMIM20, SMOX, SNCAIP, SNRPE, SNTG1, SNTG2, SORBS2, SORCS3, SORL1, SOX3, SOX5, SOX9, SP8, SP9, SPARC, SPATS2L, SPECC1, SPIRE1, SPOCK2, SPRED1, SPRED2, SPRY1, SPRY2, SPSB3, SPTAN1, SPTBN2, SRCAP, SRCIN1, SRGAP3, SRSF7, SRSF9, SSBP2, SSBP3, SSH3, SSTR2, SSX2IP, ST3GAL1, ST6GALNAC6, ST7, ST8SIA2, ST8SIA5, STC2, STK17A, STK24, STK26, STK39, STMN4, STON1, STOX1, STOX2, STPG3, STX6, STXBP1, STXBP6, SUMO3, SUN2, SYNE2, SYNE3, SYNGR3, SYPL1, SYT11, TAC3, TAF1D, TAGLN2, TANK, TAPT1, TAX1BP3, TBC1D1, TBC1D10B, TBCD, TBKBP1, TBR1, TCAF1, TCEAL2, TCEAL5, TCF4, TCIM, TCTA, TENM3, TENM4, TERF2IP, TFAP2C, TFCP2, TFPI, TGFB2, TGFBR1, TGFBRAP1, THBS2, THSD1, THSD7A, THUMPD1, THY1, TIAM2, TIFA, TIMELESS, TIMM17B, TIMP2, TLCD3B, TLE1, TLE2, TLE5, TLN2, TM9SF4, TMEFF1, TMEM106B, TMEM108, TMEM123, TMEM131, TMEM132A, TMEM132B, TMEM132D, TMEM163, TMEM168, TMEM169, TMEM170B, TMEM184B, TMEM240, TMEM35A, TMEM47, TMEM59L, TMEM74, TMEM9, TMTC1, TMTC2, TNC, TNFSF9, TNPO2, TOM1L2, TOMM70, TP53INP2, TP53RK, TPM2, TPPP3, TRAPPC12, TRIL, TRIM13, TRIM2, TRIM22, TRIM36, TRIM5, TRIM65, TRIM9, TRIP12, TRMT9B, TRPC4, TSC22D1, TSEN34, TSPAN11, TSPAN13, TSPAN5, TSPO, TSPYL5, TTBK1, TTC3, TTC7B, TTC9, TTC9B, TTR, TTYH3, TUBA1C, TUBB2A, TUBB2B, TUBB6, TUBG1, TUSC1, UBALD2, UBE2E2, UBE2R2, UCHL1, UCK2, ULK4, UNC5D, USP19, USP24, USP3, VANGL2, VAT1, VAV2, VCAM1, VEGFA, VEGFB, VEPH1, VEZT, VGLL4, VIM, VIPR2, VKORC1, WDFY2, WDFY3, WDR26, WDR33, WDR41, WDR6, WIPF3, WNK1, WNK2, WNT5B, WNT7A, WSB1, WSB2, WWC2, XPOT, YAF2, YARS1, YEATS2, YPEL5, YTHDC2, ZBED1, ZBTB18, ZBTB47, ZBTB7A, ZC3H12C, ZCCHC24, ZDHHC13, ZDHHC15, ZEB2, ZFHX3, ZFHX4, ZFTA, ZFYVE9, ZGRF1, ZHX3, ZIC5, ZMAT1, ZMAT3, ZMIZ1, ZMYND10, ZNF132, ZNF217, ZNF229, ZNF264, ZNF280D, ZNF285, ZNF292, ZNF300, ZNF333, ZNF346, ZNF354C, ZNF385D, ZNF423, ZNF462, ZNF558, ZNF566, ZNF608, ZNF609, ZNF610, ZNF69, ZNF703, ZNF736, ZNF775, ZNF827, ZNF835, ZNFX1, ZRANB1, ZSWIM8

Column: 41467_2026_75751_MOESM4_ESM.xlsx-RG-S-Gene
Genes (1677): AARS1, ABCA1, ABCB6, ABCC4, ABCD2, ABHD6, ABR, ABRACL, ABTB2, ACACA, ACAP3, ACAT1, ACAT2, ACD, ACKR3, ACLY, ACOX1, ACSL1, ACTN1, ACTR3B, ACVR1, ADA2, ADAM9, ADAMTS1, ADAMTS12, ADAMTS17, ADAMTS2, ADCK2, ADD1, ADD2, ADD3, ADGRB1, ADGRB2, ADGRL1, ADGRL2, ADGRL3, ADGRV1, AEBP1, AEBP2, AFAP1, AFF2, AFF3, AFF4, AGAP2, AGO1, AGO3, AGPAT2, AGPAT4, AGRN, AHCYL1, AHNAK, AIF1L, AIP, AK1, AK4, AKAP12, AKIRIN2, AKNA, AKT1, ALCAM, ALDH7A1, ALG13, ALKBH5, ALKBH6, AMMECR1, AMOTL2, ANGPTL1, ANKRD11, ANKRD12, ANKRD44, ANKRD46, ANKRD6, ANOS1, ANTXR2, ANXA11, ANXA2, ANXA6, AP1S2, AP2A2, APC, APLP1, APOE, AQP4, AR, ARAP2, ARAP3, ARC, ARCN1, ARGLU1, ARHGAP10, ARHGAP18, ARHGAP21, ARHGAP31, ARHGDIA, ARHGDIG, ARHGEF2, ARHGEF25, ARHGEF26, ARHGEF28, ARHGEF9, ARID3B, ARK2C, ARL2, ARL4C, ARL4D, ARL6IP1, ARMCX2, ARNT2, ARPP19, ARRB1, ARX, AS3MT, ASAP2, ASAP3, ASB1, ASIC1, ASPH, ASXL3, ATAD2, ATF5, ATF7IP, ATN1, ATP10B, ATP11A, ATP13A4, ATP1B1, ATP2A2, ATP2B2, ATP5F1E, ATP5IF1, ATP5PD, ATP6AP1, ATP6V0B, ATP6V0E1, ATP6V1B2, ATP6V1F, ATP6V1H, ATRX, ATXN7L3B, AUTS2, B3GAT1, B3GAT2, B4GALT5, BAALC, BACE2, BAHCC1, BAHD1, BASP1, BAZ2A, BBC3, BCAN, BCAT1, BCHE, BCKDHA, BCL11A, BCL2L13, BCL7A, BCL9, BCL9L, BEND4, BEST3, BEX3, BEX4, BHLHE22, BHLHE40, BICD1, BID, BLACAT1, BLVRA, BLVRB, BMAL2, BMP2K, BMP7, BMPR1A, BNIP3L, BOC, BORCS5, BRI3, BRI3BP, BRINP2, BRINP3, BRSK1, BSCL2, BTBD1, BTG3, C11orf96, C12orf75, C15orf61, C18orf32, C1QL1, C1orf226, C2orf68, C9orf40, CA12, CA14, CACHD1, CACNA1G, CACNA1H, CACNA2D1, CACNB1, CACNG4, CALCOCO2, CALM1, CALU, CAMK1D, CAMK2D, CAMKV, CAMSAP1, CAP2, CAPG, CAPN1, CAPZA2, CARHSP1, CASP3, CAV2, CBFA2T2, CCDC136, CCDC167, CCDC175, CCDC71L, CCDC85B, CCDC88A, CCDC88C, CCM2, CCN1, CCND2, CCND3, CCNG1, CCNY, CCSAP, CCSER1, CCSER2, CD151, CD24, CD46, CD99, CDC34, CDC42EP3, CDC45, CDC50A, CDC6, CDCA5, CDCA7L, CDH11, CDH12, CDH2, CDH20, CDH23, CDH4, CDH8, CDIN1, CDIP1, CDK18, CDK2, CDK2AP1, CDK5R1, CDK5RAP3, CDK6, CDKN2A, CDON, CDRT4, CDS2, CDT1, CDV3, CEBPB, CEBPG, CELF1, CELF2, CELF3, CELSR2, CEMIP2, CEP15, CEP170, CEP83, CFLAR, CHAC1, CHAF1A, CHCHD2, CHD7, CHEK1, CHIC2, CHL1, CHMP4B, CHPT1, CHRD, CHST10, CHST11, CHST9, CIAO2A, CIAO2B, CISD1, CKB, CKLF, CLCN3, CLDN10, CLGN, CLMP, CLPP, CLSTN3, CLVS2, CMAS, CMIP, CNBP, CNGA3, CNIH2, CNKSR3, CNN2, CNOT12, CNR1, CNTFR, CNTN3, COA4, COBL, COCH, COL11A1, COL18A1, COL1A2, COL27A1, COL4A5, COL4A6, COL5A1, COL5A2, COL6A2, COL9A3, COMMD1, COPA, COPG1, CORO2B, COX20, CPEB4, CPLX2, CPNE1, CPNE3, CRB2, CREB5, CREM, CRHR2, CRIM1, CRIP2, CSK, CSNK1G1, CSRP2, CTDSP2, CTIF, CTNNA1, CTNNA2, CTNNB1, CTNND2, CTSB, CTSC, CUL1, CUTA, CUX2, CXCL12, CXCR4, CXXC4, CYB5R3, CYBA, CYBC1, CYRIA, CYTH1, CYYR1, DAAM2, DAB1, DACH1, DACT1, DAPK1, DAPK2, DBNDD1, DCAF5, DCAF8, DCK, DCLK2, DCTN2, DCTPP1, DCUN1D3, DCUN1D5, DDAH1, DDAH2, DDRGK1, DDX6, DEAF1, DENND11, DENND1A, DENND2A, DENND5B, DHCR24, DHFR, DHRS3, DHRSX, DHTKD1, DHX40, DIO2, DIRAS1, DISP3, DIXDC1, DKK3, DLD, DLG3, DLG4, DLX1, DLX2, DLX5, DLX6, DMRT3, DMRTA2, DNAJA4, DNAJB5, DNAJC1, DNASE2, DNER, DNM1, DNM2, DNPEP, DOK4, DOK5, DOK6, DOT1L, DPP6, DPP7, DPY19L1, DPYD, DPYSL3, DPYSL5, DRAP1, DRAXIN, DRC4, DRP2, DSEL, DST, DSTN, DTD1, DTL, DTNA, DUSP16, DUSP6, DUSP8, DYNLT1, DYRK2, DZIP1, E2F1, E2F2, E2F3, EBP, ECH1, EEF1A2, EEF2, EEF2K, EFEMP2, EFHC1, EFNB1, EFNB2, EFR3A, EFR3B, EGFR, EGLN3, EGR1, EGR2, EGR3, EIF2B4, EIF3A, EIF4A2, EIF4E3, EIF4EBP1, EIF4G1, EIF4G2, EIF4H, ELAVL3, ELFN1, ELOC, ELP3, ELP4, EMID1, EMILIN3, EML1, EMP3, EMX1, EMX2, ENO1, ENO2, ENTREP3, EOMES, EPB41L3, EPB41L4A, EPDR1, EPHA2, EPHA3, EPHA4, EPHA5, EPHA6, EPHA7, EPHB2, EPHB3, EPHB6, EPHX1, EPS8, ETNK2, ETV1, ETV5, EVA1C, EXT1, EXTL3, EZR, F3, FABP5, FABP7, FADS2, FAM110B, FAM111B, FAM117B, FAM131A, FAM131B, FAM168A, FAM168B, FAM171A2, FAM171B, FAM181A, FAM217B, FAM219A, FAM3C, FAM50A, FAM53B, FAM89B, FANCI, FASN, FAT3, FAT4, FBLN1, FBN2, FCGBP, FDFT1, FEN1, FEZF1, FEZF2, FGD3, FGD4, FGF12, FGFR1, FGFR2, FGFR3, FGFRL1, FHL3, FHOD3, FILIP1, FKBP8, FKBP9, FLNA, FLNC, FLOT1, FLOT2, FLRT2, FMN2, FMNL2, FN3K, FN3KRP, FNBP1, FNBP1L, FOSB, FOXG1, FOXK1, FOXN2, FOXN4, FOXO1, FOXP4, FREM2, FRMD4A, FRMD4B, FRMD6, FRMPD3, FRZB, FSD1, FSIP2, FSTL1, FTL, FUT8, FZD2, FZD3, FZD7, FZD8, GABRA2, GABRB1, GABRQ, GAD1, GAD2, GADD45A, GADD45B, GADD45G, GADD45GIP1, GAL3ST4, GALNT11, GALNT13, GALNT14, GALNT16, GAREM2, GAS1, GAS6, GATD1, GATM, GDI1, GDI2, GGCT, GGH, GINS2, GJA1, GJC1, GLB1, GLCCI1, GLCE, GLDC, GLI3, GLIS3, GLUL, GMPS, GNA11, GNAI2, GNB1, GNB2, GNG11, GNG12, GNG3, GNPDA1, GP1BB, GPAM, GPAT4, GPC2, GPC4, GPC6, GPD2, GPM6A, GPR12, GPR137C, GPR156, GPRASP2, GPSM1, GPT2, GPX3, GPX4, GRB10, GRHPR, GRIK2, GRIK3, GRIP2, GRK2, GRK5, GRM3, GSE1, GSTA4, GSTP1, GSX2, GYG2, H1-0, H1-1, H3C8, H4C3, HADH, HAPLN1, HAS2, HCFC1R1, HDAC5, HDAC9, HECW1, HEG1, HELLS, HERPUD1, HES1, HES5, HES6, HGF, HGSNAT, HHIP, HIRIP3, HK1, HMCES, HMGA2, HMGN3, HOMER3, HOPX, HPCA, HPCAL1, HPS4, HS3ST1, HS6ST1, HSPA2, HSPB1, HTR2A, HTRA1, HYDIN, IAH1, ID2, ID4, IDH1, IDI1, IER3IP1, IER5L, IFI27L2, IFNGR2, IFRD1, IFT25, IGF2BP2, IGF2BP3, IGFBP2, IGFBP5, IGFBPL1, IGLON5, IGSF11, IGSF8, IGSF9, IGSF9B, IL17RB, ILDR2, IMMT, INF2, INPP5F, INSM1, INSYN1, INTS6, IPCEF1, IPMK, IPO5, IRAK1, IRF2BPL, ISLR2, ISYNA1, ITGA5, ITGA7, ITGB1BP1, ITGB5, ITM2C, ITPRIPL1, IVNS1ABP, JAG1, JAG2, JAK2, JPH1, JUND, KALRN, KAZN, KCMF1, KCNB2, KCND3, KCNH1, KCNH8, KCNIP2, KCNJ10, KCNJ4, KCNMA1, KCNQ3, KCTD12, KCTD13, KCTD15, KDELR1, KDM2B, KDM5B, KEAP1, KIAA0513, KIAA1191, KIAA1217, KIF1A, KIF21B, KIF26B, KIF3C, KIF5C, KLC1, KLF10, KLF3, KLHDC8A, KLHL21, KLHL4, KMT2C, KPNA5, L1CAM, L3HYPDH, LAGE3, LAMA1, LAMA3, LAMB2, LAMC1, LAMTOR4, LAMTOR5, LAPTM4A, LARS1, LBH, LCOR, LDAF1, LDB1, LDB2, LDLRAD3, LDLRAD4, LEF1, LEMD1, LEMD2, LGALS3, LGALS3BP, LGALSL, LGR4, LHFPL3, LHFPL6, LHX2, LIFR, LIMA1, LIMCH1, LIMK1, LIPG, LITAF, LIX1, LMCD1, LMF1, LMO1, LMO3, LMTK3, LONRF1, LOX, LOXL1, LPCAT1, LPCAT4, LRATD2, LRFN5, LRIG3, LRP4, LRP5, LRP8, LRRC17, LRRC37B, LRRC3B, LRRC4B, LRRC7, LRRC75B, LRRC8C, LRRN1, LRRN2, LRRN3, LRRTM4, LSS, LTAP1, LTBP3, LTBP4, LY6E, LY6H, LZTS1, MACO1, MAD2L2, MAGEF1, MAGI1, MAGI2, MALT1, MAML2, MAMSTR, MAN1A1, MANEAL, MANF, MANSC1, MAP1A, MAP1B, MAP1LC3A, MAP2, MAP3K6, MAP7D1, MAPK11, MAPK12, MAPK3, MAPK4, MAPK7, MAPRE1, MAPT, MAST4, MASTL, MAT2A, MAT2B, MB21D2, MBIP, MCC, MCCC2, MCM2, MCM4, MCM5, MCM6, MCM7, MCUR1, MDFI, MDM4, MEA1, MED12L, MED15, MEF2C, MEGF10, MEIS2, METRNL, MEX3A, MFAP2, MFNG, MGAT3, MGAT5, MGLL, MGST1, MGST3, MIB1, MID1, MID1IP1, MLC1, MLLT11, MMD, MMP2, MMS22L, MOB3B, MORF4L1, MOXD1, MPPED1, MPPED2, MPV17, MRC2, MSH2, MSH6, MSI1, MSRA, MSRB2, MSTN, MT-ND4L, MT-ND6, MTA2, MTARC2, MTCH1, MTFR1L, MTHFD2, MTSS1, MTX2, MVD, MXI1, MYBL1, MYO10, MYO16, MYO1E, MYO3A, MYO5B, MYO6, MYO9B, MYT1, NAB2, NAP1L5, NAPEPLD, NARS1, NAV1, NAV3, NBL1, NCAN, NCAPD3, NCKAP1, NCKAP5, NCS1, NCSTN, NDFIP1, NDRG4, NDUFA7, NDUFB4, NDUFC2, NDUFS7, NECAB3, NEDD4L, NEDD9, NEGR1, NEK6, NES, NEUROD2, NEUROD4, NEUROD6, NEUROG1, NEUROG2, NEXMIF, NFASC, NFAT5, NFATC4, NFE2L1, NFE2L2, NFIA, NFIC, NFIX, NGRN, NHERF1, NHLH1, NHSL3, NICOL1, NIN, NINL, NIPSNAP1, NKAIN1, NKAIN3, NKAIN4, NKD1, NLGN1, NLGN4X, NME3, NME4, NMT1, NMU, NNAT, NOL4, NONO, NOP10, NOS1AP, NOTCH2, NOTCH3, NPDC1, NPR3, NPTN, NPY, NR1D2, NR2E1, NR2F1, NR2F2, NR2F6, NR3C1, NR4A2, NRBP2, NRCAM, NRG1, NRIP1, NRN1, NRXN1, NRXN3, NSG1, NSMF, NT5C2, NT5DC2, NTMT1, NTN4, NTNG2, NTPCR, NTRK2, NTRK3, NUAK1, NUBPL, NUDT1, NUFIP2, NUP188, NUP93, NUPR1, NXPH3, NXPH4, NYNRIN, OAF, OAZ1, OBSCN, OCIAD2, OLFM2, OLIG2, OSBPL6, OSTF1, P3H2, PAFAH1B1, PAG1, PAGR1, PAK1, PALM, PALMD, PANK4, PAQR8, PARVA, PATZ1, PAWR, PAX6, PBX1, PBX2, PCBP1, PCBP4, PCCA, PCDH10, PCDH11X, PCDH17, PCDH19, PCDHA2, PCDHB5, PCLAF, PCNA, PCSK6, PDCD4, PDE3A, PDE8B, PDGFC, PDGFD, PDGFRA, PDHA1, PDLIM1, PDLIM4, PDLIM5, PDLIM7, PDXK, PDZRN3, PDZRN4, PEA15, PEAK1, PELI2, PENK, PER2, PFKFB3, PFKM, PFN1, PFN2, PGAP1, PGPEP1, PHC2, PHF14, PHF19, PHGDH, PHIP, PHKA1, PHLDA1, PHLDB2, PIANP, PID1, PIK3R1, PIK3R2, PJA2, PKD1, PKD2, PKDCC, PKM, PKN1, PLAAT1, PLAG1, PLAGL1, PLAT, PLAUR, PLCB1, PLCE1, PLCG1, PLCH1, PLCL2, PLD2, PLD3, PLEKHG1, PLEKHH3, PLK2, PLOD1, PLP1, PLP2, PLPPR1, PLPPR3, PLSCR1, PMEPA1, PMP2, PMP22, PNMA2, PNPLA2, POLD3, POLR2L, PON2, POU3F2, POU3F3, POU6F1, PPA1, PPFIBP2, PPP1CA, PPP1CB, PPP1R15B, PPP1R17, PPP1R18, PPP1R3C, PPP1R9B, PPP2R2B, PPP3CB, PRDM16, PRDX1, PRELID3A, PREX1, PREX2, PRKACA, PRKAR2B, PRNP, PROM1, PROX1, PRR14, PRR7, PRRC2B, PRRT2, PRUNE2, PRXL2A, PSAT1, PSMB5, PSMB8, PSPH, PTCH1, PTCHD1, PTGFRN, PTGR1, PTGR3, PTK7, PTN, PTPN1, PTPN23, PTPN9, PTPRG, PTPRM, PTPRZ1, PWWP2A, PXDN, PXYLP1, PYCR2, QSER1, QSOX2, QTMAN, RAB10, RAB11FIP2, RAB12, RAB31, RAB3GAP2, RAB3IP, RAB5C, RAB6A, RAB6B, RABL6, RAD23A, RAD54B, RAD54L2, RAI14, RALGAPA2, RANGRF, RAPGEF2, RARA, RARG, RASD1, RASGRP1, RASL11B, RBM6, RBM7, RBPJ, RCC1L, RCCD1, RCN1, RCOR2, REC8, RECQL4, REEP1, REEP3, REEP5, RERE, RETREG1, REXO2, RFC2, RFC4, RFFL, RFX4, RFX5, RFXANK, RGCC, RGL1, RGMA, RGS16, RGS20, RGS3, RHOA, RHOJ, RHOQ, RIC3, RIMKLA, RIMS4, RIPOR2, RIT1, RMI2, RMND5A, RNASEK, RND1, RND2, RND3, RNF103, RNF112, RNF126, RNF144A, RNF145, RNF157, RNF182, RNF187, ROBO1, ROBO2, ROCK2, ROR1, RPA1, RPA2, RPAIN, RRBP1, RRM1, RRS1, RSF1, RTF1, RTN1, RTN4RL2, RUNX1T1, RUSC1, RXRA, S100A6, S1PR1, S1PR3, SALL3, SAMD4A, SAT1, SATB1, SATB2, SAXO6, SCARA3, SCGN, SCRN1, SCRT2, SCUBE1, SDC2, SDCBP, SDHAF4, SDK1, SDR39U1, SEC23B, SEH1L, SEL1L3, SEMA3A, SEMA3E, SEMA3F, SEMA6B, SEMA7A, SEPTIN11, SEPTIN3, SEPTIN5, SEPTIN6, SEPTIN9, SERINC2, SERINC5, SERPING1, SERPINH1, SERTAD4, SESN2, SETBP1, SETD5, SETD7, SEZ6, SEZ6L, SFRP1, SFRP2, SFXN1, SFXN5, SGSM2, SH3RF3, SHANK1, SHB, SHC3, SHD, SHF, SHISA2, SHISA5, SHMT2, SHROOM3, SIN3B, SIPA1L1, SKIDA1, SKIL, SLA, SLBP, SLC10A4, SLC12A4, SLC1A2, SLC1A3, SLC1A4, SLC1A5, SLC20A1, SLC22A23, SLC25A39, SLC25A4, SLC27A1, SLC32A1, SLC35D1, SLC35F1, SLC35G2, SLC38A1, SLC3A2, SLC44A1, SLC44A5, SLC4A7, SLC6A15, SLC75A1, SLC7A11, SLC7A5, SLC8A1, SLCO1C1, SLCO3A1, SLCO5A1, SLFN11, SLIT1, SLITRK1, SLITRK3, SMAD7, SMAD9, SMARCA2, SMIM20, SMOC1, SMYD4, SNAP91, SNAPC2, SNCAIP, SNRNP40, SNRPB, SNRPE, SNTG1, SNTG2, SNX12, SNX8, SNX9, SOAT1, SOD1, SOD2, SORBS1, SORBS3, SORCS3, SORL1, SOX1, SOX2, SOX21, SOX3, SP9, SPATA13, SPATS2L, SPECC1, SPIRE1, SPOCK2, SPRED1, SPRED2, SPRY1, SPRY2, SPRY4, SPTAN1, SPTBN2, SQSTM1, SRCIN1, SREBF2, SRGAP3, SRP9, SRPRA, SRSF9, SSBP3, SSTR2, SSX2IP, ST18, ST3GAL1, ST6GALNAC5, ST6GALNAC6, ST7, ST8SIA2, ST8SIA5, STC2, STK17A, STK24, STK39, STMN4, STOM, STOX1, STOX2, STRIP2, STRN3, STX12, STX6, STXBP1, STXBP6, SUB1, SULT4A1, SUMO3, SUPT6H, SUSD1, SV2A, SVEP1, SWAP70, SYNE2, SYNGAP1, SYNGR1, SYNM, SYPL1, SYT11, SYT4, TAC3, TAFA5, TAGLN2, TANK, TAP1, TAX1BP3, TBC1D1, TBR1, TCAF1, TCEAL2, TCEAL5, TCF4, TCIM, TCTA, TENM3, TENM4, TERF2IP, TFAP2C, TFCP2, TFDP2, TFE3, TFPI, THBS2, THSD1, THSD7A, THY1, TIAM2, TIFA, TIMM50, TIMP1, TK1, TLCD3B, TLE1, TLE2, TLE5, TLN2, TM2D1, TMEM108, TMEM123, TMEM131, TMEM132A, TMEM132B, TMEM132D, TMEM163, TMEM184B, TMEM192, TMEM221, TMEM259, TMEM35A, TMEM47, TMEM54, TMEM59L, TMEM65, TMEM68, TMEM9, TMOD1, TMTC1, TMTC2, TMX1, TNFRSF12A, TNFSF9, TNPO2, TOMM70, TP53RK, TPM2, TRAF4, TRAK1, TRIB2, TRIB3, TRIL, TRIM2, TRIM22, TRIM5, TRIM59, TRIM9, TRIP12, TRIP13, TRIQK, TRMT9B, TRPC4, TSC22D1, TSEN34, TSHZ3, TSPAN11, TSPAN13, TSPAN5, TSPO, TSPYL5, TTBK1, TTC9, TTYH2, TTYH3, TUBA1C, TUBB2A, TUBB2B, TUBG1, TUSC1, TXLNA, UBA2, UBE2E2, UBE2K, UBE2Q1, UBE2QL1, UBE2R2, UBE2T, UBE2Z, UBQLN1, UBR4, UCHL1, UCK2, UHRF1, UNC5B, UNC5D, UNG, UQCC1, USP3, USP34, USP46, VANGL2, VASH1, VAT1, VAV2, VCAM1, VEGFA, VEGFB, VEPH1, VGLL3, VIM, VIPR2, VKORC1, VPS8, VSNL1, WASF1, WDFY2, WDFY3, WDR33, WDR41, WDR6, WIPF3, WLS, WNK2, WSCD1, WWC2, XPOT, XPR1, XRCC3, YARS1, YIPF3, YIPF6, YPEL5, YWHAG, YWHAZ, ZBTB16, ZBTB18, ZBTB7A, ZC3H12C, ZC3H4, ZC3H7B, ZCCHC24, ZDHHC13, ZEB1, ZEB2, ZFHX3, ZFHX4, ZFTA, ZFYVE21, ZGRF1, ZHX1, ZHX2, ZHX3, ZIC5, ZMIZ1, ZMYM2, ZMYND19, ZNF132, ZNF217, ZNF229, ZNF232, ZNF248, ZNF250, ZNF264, ZNF285, ZNF292, ZNF300, ZNF333, ZNF346, ZNF354C, ZNF384, ZNF385D, ZNF423, ZNF444, ZNF462, ZNF496, ZNF558, ZNF566, ZNF608, ZNF609, ZNF610, ZNF672, ZNF703, ZNF736, ZNF75D, ZNF775, ZNF821, ZNF835, ZSWIM8, ZYX

Column: 41467_2026_75751_MOESM12_ESM.xlsx-Fig_2_e_and_f-Unnamed_13
Genes (134): ABCE1, ADNP, ANK2, ANKRD11, ANP32A, AP2S1, APBB1, ARF3, ARID1B, ASH1L, ASXL3, ATP2B2, AUTS2, BCL11A, BRSK2, CAMTA2, CAPRIN1, CASZ1, CELF4, CHD2, CHD8, CNOT3, CORO2B, CPSF7, CSNK2A1, CTCF, CTNNB1, CUL3, DEAF1, DLG4, DMPK, DMWD, DNMT3A, DPYSL2, DYNC1H1, DYRK1A, EBF3, EHMT1, EIF4E, ENC1, EPOR, FOXP1, FUBP3, G3BP1, GABRA1, GIGYF1, GNAI1, GRIA2, GRIN2B, HNRNPD, HNRNPUL2, IRF2BPL, ITGB4, KCNB1, KCNQ3, KDM5B, KDM6B, KIF5C, KMT2A, KMT5B, LDB1, MAP1A, MARK2, MBD5, MBD6, MED13, MED13L, MEIS2, MIB1, MKX, MSL2, MYT1L, NAA15, NF1, NR4A2, NUP155, PAPOLG, PAX5, PBX1, PHF12, PHF21A, PHF3, PLXNB1, POGZ, PPP2R5D, PRKG2, PRR14L, PSMD11, PSMD6, PTEN, QRICH1, RAI1, RFX3, RORB, RUNX1T1, SATB2, SCN2A, SETD1A, SETD5, SHANK2, SHANK3, SKI, SLC6A1, SMARCC2, SOX5, SPRY2, SRPRA, STXBP1, SYNCRIP, SYNGAP1, SYT1, TANC2, TAOK1, TBCEL, TBL1XR1, TBR1, TCF20, TCF4, TCF7L2, TERF2, TLE3, TLK2, TM9SF4, TNPO3, TRAF7, TRIP12, TSC1, TSHZ1, UBR1, VEZF1, WAC, WDFY3, ZBTB21, ZMYND8

Column: 41467_2026_75751_MOESM12_ESM.xlsx-Fig_2_e_and_f-Unnamed_14
Genes (13): ATP2B2, BCL11A, CORO2B, FOXP1, GABRA1, KCNQ3, RORB, SATB2, SOX5, SPRY2, SYT1, TBR1, TCF4
